Gene lists read by software from the paper's tables and supplementary files (Rummagene). Names were converted to human gene symbols, whatever the organism studied; row order is not kept.

Genes (204): ACTG2, ADAM8, ADRA1D, AHNAK, ALMS1, ARG1, ARHGAP39, ASB3, ASPG, ASRGL1, ASS1, ATP6AP1, B3GAT3, BATF3, BCL11A, BEST1, C11orf98, C2orf78, C8orf82, CALR, CALY, CAST, CCT7, CHRM1, CLIC2, CNDP2, COMMD5, COX8A, CPS1, CPSF1, CSKMT, CTAG2, CTC1, CTIF, DAND5, DDAH1, DENND3, DENND6B, DHRS13, DKC1, DNASE1L1, DUSP11, EEF1G, ELL2, EMD, EML3, ENPP3, ERAL1, ERLEC1, F8, FADS1, FADS2, FAM222B, FAM3A, FAM50A, FARSA, FBXO41, FLNA, FLOT2, FLRT1, FLVCR1, FOXH1, FTH1, FUNDC2, FUOM, G6PD, GAB3, GCDH, GDI1, GLP2R, GLRX, GPT, HBS1L, HDAC10, HK1, HMCN2, IKBKG, IKZF1, INCENP, KIF26A, KIFC2, KLF1, LAGE3, LANCL1, LBHD1, LGALS12, LRRC14, LRRC24, MACROD1, MAPK12, MECP2, MED12, MED23, MLC1, MOV10L1, MPP1, MTA2, MTCP1, MTG1, NAT8, NIM1K, NLGN3, NOTO, NSL1, OPN1MW2, OR11L1, OR2W3, PANX2, PAOX, PDE4A, PDE4B, PFAS, PFKP, PHF12, PLAAT4, PLAAT5, PLAUR, PLXNA3, PLXNB2, PPP1R16A, PPP6R2, PRADC1, PRAP1, RAB39B, RAD23A, RCVRN, RECQL4, RHOBTB3, ROM1, RPL10, RPL8, SBF1, SCGB1A1, SCGB1D1, SCGB1D2, SCGB1D4, SCGB2A1, SCGB2A2, SELENOO, SH3KBP1, SLC1A4, SLC22A10, SLC22A16, SLC22A24, SLC22A25, SLC22A6, SLC33A2, SLC38A4, SLC39A4, SLC3A2, SLC45A4, SLC7A2, SMOX, SMYD5, SPATA45, SPRY3, STAMBP, SYCE2, TAFAZZIN, TATDN3, TKTL1, TMEM276, TMLHE, TONSL, TPRKB, TRAF4, TRIM58, TTLL8, TUBGCP2, TUBGCP6, TUT1, UBL4A, UBXN1, UQCC3, VBP1, VPS28, ZBTB35, ZFPM1, ZFTRAF1, ZNF136, ZNF16, ZNF20, ZNF250, ZNF251, ZNF34, ZNF433, ZNF439, ZNF44, ZNF440, ZNF441, ZNF442, ZNF491, ZNF511, ZNF517, ZNF563, ZNF625, ZNF69, ZNF7, ZNF700, ZNF763, ZNF799, ZNF823, ZNF844, ZNF878
Column: ACEL-24-e14388-s002.xlsx-6_-_mQTL_Humans_-_REDS-Unnamed_3

Genes (90): ABCG2, ADRA1D, ARG1, ARHGAP4, ASB3, ASS1, ATP6AP1, BCL11A, CAST, CLIC2, CNOT12, CPS1, CTAG2, CTIF, DKC1, DNASE1L1, ELL2, EMD, ENPP3, ERLEC1, F8, FAM3A, FAM50A, FLNA, FUNDC2, G6PD, GAB3, GBE1, GCDH, GDI1, GGTA1, GLP2R, GLRX, GSN, GYPE, HBS1L, HCFC1, HK1, HMCN2, IKBKG, IKZF1, KLF1, LAGE3, LANCL1, MECP2, MED12, MED23, MPP1, MTCP1, NAA10, NIM1K, NLGN3, OPN1LW, OPN1MW2, P2RX3, PKD2, PLAUR, PLXNA3, PRG2, PRG3, RAB39B, RCVRN, RENBP, RHOBTB3, RPL10, SERPING1, SH3KBP1, SLC2A9, SLC38A4, SLC43A1, SLC43A3, SLC45A4, SLC7A2, SMOX, SPRY3, SSRP1, STOM, SYCE2, TAFAZZIN, TKTL1, TMEM187, TMLHE, TRIM58, UBE2L6, UBL4A, USP50, USP8, VBP1, WDR1, ZBTB35
Column: ACEL-24-e14388-s002.xlsx-7_-_mQTL_by_Ancestry-Unnamed_16

Genes (88): ABCG2, ADRA1D, ARG1, ARHGAP4, ASS1, ATP6AP1, BCL11A, CLIC2, CNOT12, CPS1, CTAG2, CTIF, DKC1, DNASE1L1, ELL2, EMD, ENPP3, ERLEC1, F8, FAM3A, FAM50A, FLNA, FUNDC2, G6PD, GAB3, GBE1, GCDH, GDI1, GGTA1, GLP2R, GLRX, GSN, GYPE, HBS1L, HCFC1, HK1, HMCN2, IKBKG, IKZF1, KLF1, LAGE3, LANCL1, MECP2, MED12, MED23, MPP1, MTCP1, NAA10, NIM1K, NLGN3, OPN1LW, OPN1MW2, P2RX3, PKD2, PLAUR, PLXNA3, PRG2, PRG3, RAB39B, RCVRN, RENBP, RHOBTB3, RPL10, SERPING1, SH3KBP1, SLC2A9, SLC38A4, SLC43A1, SLC43A3, SLC45A4, SLC7A2, SMOX, SPRY3, SSRP1, STOM, SYCE2, TAFAZZIN, TKTL1, TMEM187, TMLHE, TRIM58, UBE2L6, UBL4A, USP50, USP8, VBP1, WDR1, ZBTB35
Column: ACEL-24-e14388-s002.xlsx-7_-_mQTL_by_Ancestry-Unnamed_17

Genes (89): ABCG2, ADRA1D, ARG1, ARHGAP4, ASB3, ASS1, ATP6AP1, BCL11A, CLIC2, CNOT12, CPS1, CTAG2, CTIF, DKC1, DNASE1L1, ELL2, EMD, ENPP3, ERLEC1, F8, FAM3A, FAM50A, FLNA, FUNDC2, G6PD, GAB3, GBE1, GCDH, GDI1, GGTA1, GLP2R, GLRX, GSN, GYPE, HBS1L, HCFC1, HK1, HMCN2, IKBKG, IKZF1, KLF1, LAGE3, LANCL1, MECP2, MED12, MED23, MPP1, MTCP1, NAA10, NIM1K, NLGN3, OPN1LW, OPN1MW2, P2RX3, PKD2, PLAUR, PLXNA3, PRG2, PRG3, RAB39B, RCVRN, RENBP, RHOBTB3, RPL10, SERPING1, SH3KBP1, SLC2A9, SLC38A4, SLC43A1, SLC43A3, SLC45A4, SLC7A2, SMOX, SPRY3, SSRP1, STOM, SYCE2, TAFAZZIN, TKTL1, TMEM187, TMLHE, TRIM58, UBE2L6, UBL4A, USP50, USP8, VBP1, WDR1, ZBTB35
Column: ACEL-24-e14388-s002.xlsx-7_-_mQTL_by_Ancestry-Unnamed_51

Paper: PMC11822668
